Paper: PMC12435292
Source: Rummagene, which extracts columns of genes from supplementary tables. Genes are given as human symbols even where the study used another organism, and not in the table's order.

Column: pnas.2503081122.sd01.xlsx-Sheet1-Unnamed_7
Genes (1291): A2M ABCA1 ABCC5 ABHD5 ABL2 ACADVL ACAP1 ACOT13 ACOT2 ACOT7 ACP2 ACP5 ACSL1 ACTL6A ADAM17 ADAM28 ADAM8 ADAM9 ADAP2 ADISSP ADM ADSL ADSS2 AFF4 AKAP9 ALDH1A1 ALDOA ALG3 ALOX5AP ALYREF ANAPC11 ANKH ANKRD37 ANKRD39 ANP32B ANP32E ANPEP ANXA2 AOAH AP1S2 AP2A2 AP2S1 APH1B APLP2 APOBEC3A APOC1 APOE APOO APPL1 AQP9 AREG ARFGAP3 ARHGAP22 ARHGEF10L ARID5A ARIH1 ARL2 ARL4A ARL5B ARRDC3 ASF1B ASPH ATF3 ATF6 ATG16L2 ATG7 ATIC ATOX1 ATP1B1 ATP1B3 ATP2B1 ATP2C1 ATP5F1A ATP5F1D ATP5MC1 ATP5MC2 ATP5MC3 ATP5ME ATP5MF ATP5MJ ATP5MK ATP5PB ATP5PF ATP5PO ATP6V1A ATXN10 AURKAIP1 AVPI1 B3GNT5 B4GALT1 BACH1 BAG3 BAIAP2 BANF1 BASP1 BAZ1A BAZ1B BAZ2B BCAP31 BCCIP BCL2A1 BCL2L1 BCL2L12 BCL3 BEX3 BID BIRC3 BIRC5 BLNK BLOC1S1 BMP2K BNIP3 BOLA2-SMG1P6 BOLA3 BRD2 BRI3 BTG1 BTG2 BUB3 C19orf38 C1QA C1QB C1QBP C1QC C1orf122 C1orf21 C2 C3 C3AR1 CACUL1 CAMTA1 CAPG CARD16 CARHSP1 CAVIN3 CBX3 CBX5 CCDC112 CCDC85B CCL2 CCL3 CCL3L1 CCL4 CCL4L2 CCL5 CCL7 CCL8 CCNA2 CCNB2 CCNL1 CCR1 CCRL2 CCT2 CCT3 CCT5 CCT6A CCT7 CD109 CD14 CD151 CD163 CD2 CD27 CD276 CD300E CD36 CD3D CD3E CD52 CD55 CD63 CD68 CD69 CD7 CD82 CD83 CD8A CD9 CDC123 CDC20 CDC42EP3 CDK1 CDK16 CDK2AP1 CDK4 CDKN1A CDKN3 CEBPZ CEMIP2 CENPK CENPM CENPN CENPW CENPX CEP55 CFD CFLAR CFP CHCHD5 CHD1 CHMP1B CIITA CIMAP1B CITED2 CKLF CKS1B CKS2 CLCN7 CLDN1 CLEC10A CLEC5A CLN8 CLPP CLSPN CMKLR1 CMPK2 CMSS1 CNIH4 CNN2 COA1 COMTD1 COPRS COPS8 COPS9 CORO1A CORO1C COTL1 COX17 COX20 COX5A COX6C COX7A2 COX7B COX8A COXFA4L3 CPEB4 CPED1 CPM CREBRF CREG1 CRELD2 CREM CRIP1 CSE1L CSF1 CSF2RA CST7 CSTA CSTB CTNNBIP1 CTSA CTSB CTSD CTSL CUL1 CXCL12 CXCL13 CXCL2 CXCL3 CXCL8 CXCR4 CXXC5 CYB5D1 CYC1 CYP27A1 CYSTM1 CYTIP DAB2 DAPK1 DCP1A DCTPP1 DCUN1D5 DCXR DDIT3 DDT DDX1 DDX18 DDX21 DDX39A DDX39B DDX3X DDX41 DDX5 DDX52 DEK DHFR DHRS3 DKC1 DMXL2 DNAJA1 DNAJA4 DNAJB1 DNAJB4 DNAJC19 DNAJC9 DNMT1 DOCK4 DST DSTN DTYMK DUSP1 DUSP2 DUSP4 DUSP5 DUT DYSF EBNA1BP2 EBP ECHS1 EDEM2 EEF1E1 EGR1 EGR2 EGR3 EHD1 EIF1 EIF1AX EIF2S2 EIF3B EIF3E EIF3J EIF4A2 EIF4A3 EIF4E EIF4EBP1 EIF5A EIF5B ELAVL1 EMB EMC8 EMP3 ENG ENO1 EPB41L2 EPHB2 EPHX1 ERH ERN1 ERO1A ERO1B ESF1 ETFB ETS1 ETS2 ETV3 ETV5 ETV6 EXOSC3 EXOSC4 EXOSC5 EXOSC8 EZR F13A1 FABP5 FADS1 FAF1 FAH FAM111A FAM120A FAM162A FAM20A FAM20C FAM53C FARSA FARSB FBL FBP1 FBXL15 FCGR2A FCGRT FCHO2 FCHSD2 FCN1 FDPS FEN1 FGD4 FGR FLNA FLVCR2 FMC1 FMNL1 FMNL2 FN1 FNDC3B FNIP1 FNIP2 FOLR2 FOS FOSB FOSL2 FOXO3 FPR1 FRMD4A FRMD4B FTL FUBP1 FUS G0S2 GAB2 GABARAPL1 GABARAPL2 GADD45B GADD45G GADD45GIP1 GAL3ST4 GALM GAPDH GAR1 GAS6 GAS7 GATAD1 GBA1 GBP1 GCH1 GCHFR GEM GGCT GGH GIMAP5 GIMAP6 GINS2 GK GLA GLMP GLO1 GLRX5 GLUL GM2A GMFB GMNN GMPR GNA15 GNL3 GPATCH4 GPCPD1 GPI GPNMB GPR132 GPR183 GPR34 GPX3 GSAP GSDME GTF2B GTF2H1 GTPBP4 GZMA GZMK H1-10 H2AX H2AZ1 H2AZ2 H3-3A H4C3 HACD3 HACD4 HADH HAT1 HBEGF HCAR3 HCK HDAC2 HDDC2 HDGF HDIP1 HELZ HERC1 HES1 HES4 HEXA HEXB HEXIM1 HILPDA HINT1 HINT2 HIRIP3 HK2 HK3 HLA-DOA HLA-DQA1 HMGA1 HMGB1 HMGB2 HMGB3 HMGN1 HMGN2 HMOX1 HNRNPAB HNRNPD HNRNPR HPRT1 HPS5 HS3ST1 HSD3B7 HSP90AA1 HSPA1A HSPA1B HSPA8 HSPB1 HSPD1 HSPH1 HYOU1 IARS1 ICAM1 ICAM3 ID2 IDH1 IDH2 IDO1 IER2 IER3 IER5 IFFO1 IFI27 IFI27L1 IFI6 IFIT1 IFIT3 IFITM1 IFITM2 IFRD1 IFRD2 IGFBP4 IKBKE IL10 IL10RA IL1B IL32 IL4I1 IL6ST IL7R ILF2 IMP4 IMPDH2 INF2 INSIG1 INSIG2 INTS6 IQGAP2 IRAK2 IRF1 IRF7 ISG20 ISOC2 ITGAV ITGB3BP ITGB7 ITPR2 JAK2 JAML JMY JOSD1 JPT1 JUN JUNB JUND KCNMA1 KDM6B KIF1B KIF20B KIF22 KIFC1 KIFC3 KLF10 KLF2 KLF4 KLF6 KLHDC8B KLHL6 KMO KPNA2 KPNB1 KRR1 KYNU LAGE3 LAT LBH LCK LCP1 LDHA LDHB LGALS1 LGALS2 LGMN LHFPL2 LILRA2 LILRA5 LILRB2 LILRB5 LIMD2 LIPA LITAF LMNA LMNB1 LMNB2 LPAR6 LRP1 LRPPRC LRR1 LRRK1 LSM2 LSM4 LSM5 LSM6 LSM7 LSP1 LST1 LTC4S LY6E LYAR LYPLA1 LYSET MAD2L1 MAF MAFB MAFF MAFG MAGOHB MALT1 MAN1A1 MAN2A1 MANF MAP2K3 MAP3K8 MAPK13 MAPKAPK2 MAPRE2 MARCKSL1 MARCO MAT2A MBD4 MBOAT7 MCEMP1 MCFD2 MCM3 MCM4 MCM5 MCM7 MCOLN1 MCRIP2 MCTP1 MDH1 MDH2 ME1 ME2 MERTK METAP2 METTL26 METTL5 MFSD12 MGST3 MICOS10 MICOS13 MIDN MIF MIMS1 MITF MKI67 MKNK1 MMP14 MMP19 MMP9 MNDA MPHOSPH6 MPP1 MRAS MRC1 MRPL11 MRPL12 MRPL13 MRPL14 MRPL15 MRPL17 MRPL20 MRPL22 MRPL24 MRPL3 MRPL30 MRPL34 MRPL36 MRPL37 MRPL38 MRPL4 MRPL41 MRPL45 MRPL47 MRPL51 MRPL52 MRPL54 MRPL55 MRPL57 MRPS11 MRPS12 MRPS16 MRPS21 MRPS23 MRPS26 MRPS34 MRTO4 MS4A4A MS4A7 MSR1 MT1E MT1F MT1G MT1X MT2A MTCH2 MTFP1 MTLN MX2 MXD1 MYADM MYD88 MYL6B MYLIP MYO1G MYO5A MZT1 MZT2A MZT2B NAA10 NAA38 NABP1 NABP2 NAF1 NAIP NAMPT NAP1L1 NAP1L4 NARF NASP NCEH1 NCOA7 NDEL1 NDRG1 NDUFA1 NDUFA13 NDUFA3 NDUFA6 NDUFA7 NDUFAB1 NDUFAF2 NDUFAF4 NDUFAF8 NDUFB1 NDUFB10 NDUFB6 NDUFC1 NDUFS3 NDUFS6 NDUFS8 NDUFV1 NDUFV3 NEU1 NFAT5 NFATC1 NFE2L2 NFIC NFKB2 NFKBIA NFKBID NFKBIZ NHP2 NIBAN1 NIBAN2 NKG7 NME1 NME2 NME4 NOLC1 NOP16 NOP56 NPC1 NPL NPM1 NPM3 NR1H3 NR4A1 NR4A2 NR4A3 NRIP1 NRP1 NRP2 NRROS NSA2 NUCKS1 NUCLEOLIN NUDT1 NUDT5 NUFIP2 NUPR1 NUS1 NUSAP1 NUTF2 NXF1 OLFML2B OLFML3 OLR1 OSBPL1A OSCAR OSTC OTUD1 OXSR1 P2RX7 P4HA1 P4HB PA2G4 PABPN1 PAICS PAK1 PAK1IP1 PAM16 PAPSS2 PARK7 PARP1 PCF11 PCLAF PCNA PDAP1 PDCD5 PDE4B PDE4DIP PELI1 PFDN2 PFDN4 PFKP PGAM1 PGP PHACTR1 PHACTR2 PHB1 PHB2 PHC2 PHF19 PHLDA1 PHLDA2 PI4K2A PIM3 PIN1 PIP4P1 PKIB PKM PLA2G15 PLA2G7 PLAC8 PLAGL1 PLAU PLAUR PLBD2 PLD3 PLEK PLEKHO2 PLIN2 PLK3 PLOD1 PLP2 PLTP PMAIP1 PNP POLD2 POLE3 POLR1F POLR2F POLR2H POLR2I POLR2J POLR2L POLR3H POLR3K POP5 POU2F2 PPA1 PPIA PPIE PPIF PPIH PPM1G PPP1R10 PPP1R14B PPP1R15A PPP1R15B PRDM1 PRDX2 PRDX3 PRDX4 PRELID1 PRKCB PRKDC PRMT1 PRMT9 PROCR PRPF6 PRPS1 PSIP1 PSMA1 PSMA2 PSMA3 PSMA4 PSMA6 PSMB5 PSMB7 PSMC3 PSMD1 PSMD11 PSMD7 PSME3 PSMG1 PSMG3 PTGER4 PTGS2 PTMA PTPN22 PTPRC PTPRCAP PTPRE PTRH2 PTTG1 PUM3 PWP1 PXDC1 QSOX1 RAB11FIP1 RAB24 RAB34 RAB42 RAC2 RAD21 RAD51AP1 RALA RAN RANBP1 RAPGEF2 RARA RASA4 RASGEF1B RASSF2 RASSF5 RBBP6 RBBP7 RBKS RBM4 RBM47 RCC1 REL RERE REV3L RFC2 RGCC RGL1 RGS2 RHEB RHOB RHOH RILPL2 RIN2 RMDN3 RNASE1 RNASEH2A RNASEH2C RNF126 RNF149 ROMO1 RPA1 RPA3 RPL18A RPL22 RPL22L1 RPL23 RPL26L1 RPL3 RPL35 RPL36 RPL36A RPL37A RPL39 RPL41 RPLP0 RPLP2 RPP30 RPS10 RPS15A RPS17 RPS21 RPS26 RPS27 RPS27A RPS29 RPS5 RPS8 RPS9 RPSA RRBP1 RREB1 RRM1 RRP1 RRP7A RSRP1 RTN1 RUFY1 RUNX3 RUVBL1 RUVBL2 RWDD1 S100A10 S100A4 S100A6 S100A8 S100A9 SAE1 SARAF SCARB1 SCARB2 SCCPDH SCD SCML1 SDC3 SDF2L1 SDS SEC61G SELENOK SELENOP SELL SERBP1 SERPINA1 SERPINB1 SERPINB9 SERPINH1 SERTAD1 SET SETDB2 SFXN1 SGK1 SGMS1 SHCBP1 SIGLEC1 SIGLEC10 SIGLEC7 SIVA1 SKA2 SKIL SLAMF7 SLAMF9 SLBP SLC11A1 SLC11A2 SLC12A7 SLC16A10 SLC16A3 SLC1A3 SLC20A1 SLC25A19 SLC25A33 SLC25A37 SLC25A39 SLC25A5 SLC2A1 SLC2A3 SLC2A5 SLC2A8 SLC31A1 SLC36A1 SLC38A2 SLC38A6 SLC39A11 SLC39A8 SLC40A1 SLC43A2 SLC46A3 SLC49A3 SLC49A4 SLC4A7 SLC5A3 SLC7A5 SLC7A8 SLC8B1 SLC9A9 SLCO2B1 SLIRP SLX9 SMC1A SMC2 SMC3 SMC4 SMPDL3A SNAI1 SNN SNRNP25 SNRNP27 SNRNP40 SNRPA1 SNRPB SNRPD1 SNRPD2 SNRPD3 SNRPE SNRPF SNRPG SNU13 SNX20 SNX24 SNX29 SOAT1 SOCS3 SORBS3 SPAG9 SPCS1 SPINT1 SPP1 SPRED1 SQSTM1 SRM SRP72 SRP9 SRRM1 SRSF11 SRSF7 SSNA1 SSRP1 ST14 ST3GAL1 ST6GAL1 STAB1 STK17A STK17B STK38L STK4 STMN1 STOML2 STX11 STXBP2 SUCLG1 SUN2 SUZ12 SYAP1 SYNCRIP TACC3 TAGAP TAMALIN TBC1D14 TBC1D7 TBCA TBXAS1 TCEA1 TCERG1 TCF12 TCF4 TCN2 TCOF1 TDP2 TES TFDP1 TFRC TGFBI TGIF1 TGM2 THAP2 THOC3 THOP1 TIMCC TIMM10 TIMM13 TIMM17A TIMM23 TIMM50 TIMP1 TIMP2 TIPARP TK1 TLE4 TLR4 TLR7 TMA16 TMEM106A TMEM106C TMEM107 TMEM115 TMEM14B TMEM160 TMEM18 TMEM37 TMEM51 TMEM86A TMPO TNF TNFAIP3 TNFRSF10B TNFRSF1B TOB2 TOMM22 TOMM34 TOMM40 TOMM5 TOP2A TOR1B TPCN1 TPGS2 TPI1 TPRKB TRA2B TRAF1 TRAP1 TREM1 TREM2 TRIB1 TRIM21 TRIM28 TRIM69 TSC22D1 TSC22D2 TSEN15 TSPAN4 TSPYL2 TTYH3 TUBA1A TUBA1B TUBA1C TUBA4A TUBB TUBB4B TUBG1 TUBGCP2 TUFM TXNDC17 TXNL4A TYMS U2SURP UBA2 UBAP2L UBASH3B UBB UBE2C UBE2J1 UBE2M UBE2N UBE2S UCHL5 UHRF1 UPF3A UPP1 UQCC2 UQCC5 UQCR10 UQCRC1 UQCRFS1 UQCRH UQCRQ USP1 USP36 UTP11 VASP VAT1 VCAN VDAC1 VDAC2 VDAC3 VEGFA VMA21 VMO1 VPS29 VRK1 VSIG4 WARS1 WASHC2A WASHC2C WDFY2 WDR74 WIPI1 WSB1 WWP1 XTBD1 YBX1 YEATS4 YWHAE YWHAQ YWHAZ ZC3H12A ZCRB1 ZFAND2A ZFHX3 ZFP36 ZFP36L1 ZFP36L2 ZNF267 ZNF331 ZNF438 ZNF593 ZNG1E ZNRD2 ZSWIM6 ZWINT
